Source: Rummagene, which extracts columns of genes from supplementary tables. Genes are given as human symbols even where the study used another organism, and not in the table's order.

Genes (7): ACTB, GAPDH, PDCD11, POLR1B, RPS27A, RPS6, RPS9
Column: GHFBB-17-415.nxml-Table_1-Display_name

Paper: PMC12094504
